Paper: PMC11532902
Gene lists read by software from the paper's tables and supplementary files (Rummagene). Names were converted to human gene symbols, whatever the organism studied; row order is not kept.

Column: mmc3.xlsx-Sheet1-Unnamed_2
Genes (19): JAM2, ANXA10, TJP1, ANXA5, PECAM1, MMP9, JAM3, ESAM, ANXA6, CDH5, SLC6A6, MMP1, SLC27A1, INSR, MMP14, SLC5A1, ANXA1, SLC2A1, TJP3
